Source: Rummagene, which extracts columns of genes from supplementary tables. Genes are given as human symbols even where the study used another organism, and not in the table's order.

Genes (188): BTG1 CD70 DOCK4 SMARCA4 EZH2 LYN MUC4 NFKB2 PRKCB PTPN1 CSF1R ETS1 IRF8 FGFR3 SGK1 IDH1 BRCA2 TNFRSF10A PRKCQ ARID1A CDC50A TNFRSF14 SMARCA2 FRMPD1 MYB PDGFRA BRAF TFAP4 CARD11 FMN2 RICTOR TET2 FSIP2 BCL10 ATP6V1B2 ERBB2 MEF2B STAT3 BCL7A BCL6 TNFAIP3 ETV7 NFKBIA WT1 KMT2C PRDM16 KMT2B EGFR TRAF3 PIK3C2B RRAGC KIT CSMD3 FOXP1 ETV1 PIM1 CCDC15 CASP8 CDKN2A TAGAP ARID3B TLN2 CDC25A CD79A DDX3X CDK3 UBE2A IGLL5 CREBBP MYC IRF4 SF3B3 PLEKHG5 NOTCH2 TP53 PDZRN3 PLCG2 SLC38A8 PIK3CG ATRX CD79B ABCA3 RYR1 ADGRL2 KMT2D GRM5 DSP FOXO1 ID3 CBL ZNF91 PLA2G4B NFKBIE PRDM1 IKZF3 CD22 GNA13 H1-2 LRP1B ATP6AP1 PIK3CD PDE1C SETD2 STAT6 H3C2 FBXO11 CFAP251 RET PIK3CA FANCD2 CHRM5 H1-4 EPHA7 PTPRT KDR EP300 NOTCH1 FOXP4 IDH2 ERBB4 RYR2 ERBB3 TGM7 BTK SYK UNC5D ADAM8 FAT2 CDC123 TNFRSF11A ATM APC PAX5 KLHL14 CD58 SAMHD1 DTX1 PCDH7 BIRC3 BCL11A BCOR SULF2 FAS KRAS CIITA PIK3R1 FOXP2 FLNC MYD88 MYOM2 MTOR NGFR POU2AF1 B2M EMILIN3 TNIK NSD2 NRAS SIGLEC10 KLF2 CELSR2 KLHL6 PIM2 FGFR1 PIK3C2A RELN PAPPA2 ATP10A BCL2 EBF1 DYNC1H1 TMSB4X CCND3 MYO5C SOCS1 ABL1 SF3B1 RHOA TP73 FGFR2 CSF2RB POU2F2 PCLO IKZF1 PTEN CTNNA3 SYNE1 DMXL1
Column: pone.0212813.s013.xlsx-Table_S6_FrequencyBySize-Table_S7_Covered_region_mutation_rate_BP_base_paired
Caption: the transformed samples, but was also present earlier in some pre-tFL samples (S4 and **S7**)  Covered region mutation rate.(XLSX)  Click here for additional data file

Genes (102): DOCK4 IGLL5 GNA13 POU2AF1 MYOM2 SLC38A8 TAGAP POU2F2 H3C7 DTX1 SOCS1 NOTCH2 MEF2B IKZF3 CREBBP MYD88 EBF1 CSMD3 H3C4 SAMHD1 SLC38A7 RYR1 PCLO CARD11 ADAM8 ABCA3 FLNA EP300 LYN APC TP73 DSP TNFAIP3 ARID1A B2M FAS PIM1 PLEKHG5 BCL7A PIK3CG FGFR2 ATP10A CDC50A WT1 PAX5 H1-4 STAT6 CSF1R BTK TNFRSF14 KIT FSIP2 FANCD2 BTG1 CIITA EPHA4 MYB MYO5C IRF8 RYR2 KLHL6 CCDC15 ERBB4 ERBB2 PDZRN4 ETV1 SYNE1 BCL10 H1-2 BIRC3 PRDM16 RHOA FBXO11 CD79B ATM DSG2 EMILIN3 BCL2 SGK1 LRP1B BCL6 FLNC CSF2RB CD70 TP53 RICTOR TET2 FRMPD1 RELN ARID3B RET FOXO1 DMXL1 SMARCA4 ETS1 PIK3R1 CELSR1 PLCG2 FMN2 EZH2 UBE2A FOXP1
Column: pone.0212813.s011.xlsx-Table_S5_MutFreq_FL_tFL_ntFL-Table_S5_Summary_of_recurrent_mutations_in_the_dufferent_groups_of_samples
Caption: (55%), KMT2D (45%), IGLL5 (27%), BCL2 (27%) and DTX1 (23%) (Fig 1, S4 and **S5**)  Summary of recurrent mutations in the dufferent groups of samples.(XLSX)  Click here for additional data file

Genes (112): RET SAMHD1 PIK3CG TMSB4X IKZF3 FMN2 POU2AF1 CDC50A SLC38A8 MYD88 FLNC EBF1 PRDM16 MYOM2 APC NFKBIA FOXP1 CD79B FBXO11 PRDM1 CELSR1 TET2 PIK3CD CIITA ADAM8 MYB PLEKHG5 FRMPD1 FSIP2 PDZRN4 CD58 PIK3R1 IRF8 FOXO1 RHOA ETV1 PTEN TAGAP SGK1 BCL7A NFKBIE MEF2B LRP1B PIM1 TNFRSF14 RYR2 NOTCH2 SOCS1 H3C10 CSF2RB FANCD2 H3C8 PLCG2 H1-2 SMARCA4 ABCA3 FAS SIGLEC10 BTG1 POU2F2 DSG2 KLHL6 B2M DMXL1 CDC25A ERBB4 BCL2 ATM BCL10 CSMD3 H1-5 UBE2A SYNE1 NSD2 ATP10A ETS1 H1-4 SMARCA2 TNFAIP3 CREBBP PIK3CA PCLO GNA13 ARID3B RYR1 MYO5C MTOR IGLL5 WT1 TP73 NRAS PDZRN3 CARD11 FGFR2 TP53 TGM7 KDR DTX1 CSF1R CD70 STAT6 EPHA4 ARID1A EZH2 PAX5 DOCK4 LYN ADGRL2 DSP EP300 BCL11A BCL6
Column: pone.0212813.s011.xlsx-Table_S5_MutFreq_FL_tFL_ntFL-Unnamed_2
Caption: (55%), KMT2D (45%), IGLL5 (27%), BCL2 (27%) and DTX1 (23%) (Fig 1, S4 and **S5**)  Summary of recurrent mutations in the dufferent groups of samples.(XLSX)  Click here for additional data file

Genes (69): IGLL5 GRK2 KLHL6 STAT6 H3C11 SYNE1 ARID3B SOCS1 FOXP1 ATP6V1B2 CDKN2A IRF8 CSMD1 EZH2 FOXP2 FMN2 EPHA7 PAX5 EBF1 FOXO1 ABCA3 H1-4 SMARCA4 PIK3CA RYR2 NOTCH2 FAT2 PIM1 DDX3X GRM5 TNFRSF10A ARID1B BCL7A BRAF CREBBP BTG1 RRAGC SF3B1 DMXL1 ATP10A FRMPD1 ERBB4 TNFRSF14 GNA13 POU2AF1 LRP1B ATM TNFAIP3 BCL2 CARD11 CIITA SYK DTX1 DOCK4 FRMPD3 PDZRN3 ADGRL2 CDC50A CELSR1 APC ARID1A KRAS CSMD3 H1-2 PTEN BCOR TP73 EP300 CTNNA3
Column: pone.0212813.s011.xlsx-Table_S5_MutFreq_FL_tFL_ntFL-Unnamed_4
Caption: (55%), KMT2D (45%), IGLL5 (27%), BCL2 (27%) and DTX1 (23%) (Fig 1, S4 and **S5**)  Summary of recurrent mutations in the dufferent groups of samples.(XLSX)  Click here for additional data file

Genes (65): TNFAIP3 FLNC GNA13 BIRC3 DOCK4 CIITA EP300 H1-2 PLEKHG5 CDC50A DMXL1 PAX5 CREBBP FOXP1 BTG1 BCL7A LRP1B IRF8 MEF2B DTX1 IGLL5 PTEN NOTCH2 FOXO1 ERBB4 CELSR1 SOCS1 ADGRL2 STAT6 EZH2 FMN2 B2M APC CSMD3 CD70 FAT2 TNFRSF14 H1-4 TAGAP RYR2 ATM PCLO EBF1 EPHA4 SMARCA4 ARID3B DSP CARD11 EPHA7 POU2F2 FANCD2 CD79B PIM1 FRMPD1 ARID1B KLHL6 TP73 BCL2 ARID1A CSF2RB SYNE1 TP53 UBE2A ATP10A POU2AF1
Column: pone.0212813.s011.xlsx-Table_S5_MutFreq_FL_tFL_ntFL-Unnamed_6
Caption: (55%), KMT2D (45%), IGLL5 (27%), BCL2 (27%) and DTX1 (23%) (Fig 1, S4 and **S5**)  Summary of recurrent mutations in the dufferent groups of samples.(XLSX)  Click here for additional data file

Genes (156): BRAF EP300 CTNNA3 IGLL5 LYN NOTCH2 H3C4 PLEKHG5 BIRC3 SLC38A8 EPHA4 POU2AF1 PDGFRA LRP1B TAGAP H1-5 FLNA SLC38A7 LRP5 ARID1B SETD2 KRAS TMSB4X NFKBIA BCL6 ERBB3 TLN2 EPHA7 PCDH7 CELSR2 CIITA TET2 EMILIN3 DMXL1 H3C3 MEF2B B2M TGM7 H1-2 NSD2 ATM FANCD2 CCDC15 CELSR1 CD79B H1-4 FOXO1 PIM1 CREBBP PAX5 BCOR BTG1 PDZRN4 FRMPD1 ADGRL2 PIK3CA PLCG2 PIM2 FRMPD3 CDC50A SULF1 FBXO11 CSMD1 FGFR2 PRDM16 FAT2 CD70 KDR H3C8 ERBB2 GRK2 PDZRN3 CD58 NRAS MTOR GRM5 ETS1 WT1 BRCA2 TNFRSF10A RELN SF3B1 MYD88 POU2F2 TP73 PCLO KMT2D ADAM8 BTK SOCS1 SIGLEC10 EBF1 ARID3B CELSR3 ETV1 TNFAIP3 ERBB4 DSP TNFRSF14 SYNE1 GNA13 RHOA PIK3CG IKZF3 STAT6 ARID1A MYO5C PRDM1 CARD11 KMT2C FOXP1 ABCA3 PIK3R1 BCL10 IRF8 CDC25A BCL2 BCL7A SMARCA2 FGFR3 PIK3CD APC RYR1 SGK1 RICTOR FMN2 DSG2 CHRM5 H3C10 PTEN H3C7 CSMD3 TP53 H3C11 DTX1 UBE2A FAS SYK TP63 RYR2 KIT MYB DOCK4 EZH2 KLHL6 SMARCA4 ATP10A MYOM2 FSIP2 FLNC CSF1R CSF2RB DDX3X RET FOXP2 NFKBIE
Column: pone.0212813.s010.xlsx-Tabla_S4_SNV_Indel-Unnamed_8
Caption: variant allele frequency (VAF) of 5% (some of them validated with the TruSeq panel, **S4 Table**)  SNV and Indel from targeted sequencing with a allelic frequency >5%.(XLSX)  Click here for additional data file

Genes (167): BAX REL TLX1 SMARCA4 PIM3 RB1 CIITA BRCA2 NRAS ERBB2 KLHL14 SOCS1 HDAC7 IDH1 PTGS2 PCLO CCND1 HOXA11 ABCA3 TNFRSF11A POU2AF1 GNA13 SAMHD1 RAF1 CDKN2A TNFRSF9 NACA CBL RUNX3 EPHA7 SIGLEC10 TNFRSF25 APC IKZF1 BCOR TRAF3 GATA2 WNT1 ID3 MAX BCL10 KRAS CDC25A TNFRSF14 H1-4 EPHB2 ZMYM3 MAPK1 FAS PDGFRA PRKCQ UNC5D DDX3X BACH2 TNFRSF10B EPHA1 SETD2 PAX2 STAT3 MYC TGM7 HRAS B2M DMXL1 NOTCH1 ETS1 NFKB2 FAT2 CHD2 KMT2C ERBB4 POT1 BTG1 MDM2 POU2F2 KMT2D ARID1A BCL6 KIT KLHL6 PARK7 IDH2 SERPINB2 ARID3B CREBBP MTOR RHOA XPO1 EGFR TLR2 STAT6 CHRM5 PLEKHG5 RUNX1 FOXO1 SMARCA2 GRM5 BCL2 TP63 PTEN PRDM1 SGK1 CARD11 BCL11A NFKBIE FGFR1 TNFRSF10A BRAF CD58 CEACAM8 PDE1C CCND3 H1-2 BIRC3 PIM2 PIK3CD ALK PCSK2 CSMD3 MEF2B EZH2 PIK3CA EPHA2 TRAF6 PIM1 ELN ATRX SI CD70 PDGFC MYD88 PIK3R1 CDC42 MLH1 CDC50A NSD2 MALT1 KDSR TRPM6 BCL7A AFF3 FBXW7 EP300 KDR SLC38A8 IRF8 TP73 MUC2 ATM IRF4 DFFB PAX5 SF3B1 NFKBIA MYB CDK3 CD79B TNFAIP3 LRP1B ERBB3 H3C2 TP53 TNRC6B HDAC5 NOTCH2 FANCD2 SOX11
Column: pone.0212813.s008.xlsx-Table_S2_Custom_Panels-Table_S2_Lists_of_genes_included_in_the_different_custom_panels
Caption: The genes included in the panels (**S2 Table**)  Lists of genes included in the different custom panels.(XLSX)  Click here for additional data file

Genes (185): DSP SMARCA4 KDR RHOA MYC PIK3C2B NOTCH1 PTEN EMILIN3 SLC38A8 BTK CSF1R CELSR2 NFKBIA CDKN2B SOCS1 ATM ETV7 PTPRT TAGAP EPHA7 PIK3R1 UBE2A STAT3 STAT6 PAPPA2 CDC50A IDH1 FANCD2 BCL2 FOXO1 RYR2 WT1 TFAP4 ATP10A SYK CD79A NSD2 TET2 DOCK4 GRM5 BCL7A FOXP1 CSMD3 IGLL5 IDH2 FSIP2 SIGLEC10 EZH2 CHRM5 PDZRN3 SYNE1 ARID3B NRAS FAT2 MYO5C APC IRF4 CCND3 KRAS SULF2 FGFR2 IKZF1 IKZF3 PCDH7 DSG2 NOTCH2 ZNF91 BRAF CD58 MYOM2 FLNC H3C2 KMT2D BCL10 CDC123 NFKB2 ATRX PDE1C ERBB3 BCOR ETS1 TNIK FOXP4 DYNC1H1 LRP1B ADGRL2 TNFRSF10A CTNNA3 POU2F2 PLCG2 UNC5D FGFR1 PLA2G4B FRMPD1 PRKCQ PAX5 DMXL1 PCLO TRAF3 ARID1A ERBB2 TP53 CSF2RB BRCA2 PIM2 ERBB4 EP300 PIK3CG CIITA ABCA3 PIM1 EGFR H1-4 PTPN1 RYR1 KMT2B DTX1 PIK3C2A RET PIK3CA SMARCA2 RELN CFAP251 NFKBIE FGFR3 KLHL14 KLHL6 CDKN2A PLEKHG5 MUC4 CCDC15 POU2AF1 GNA13 LYN TP73 CASP8 TMSB4X MEF2B CDC25A TLN2 ADAM8 CDK3 B2M KMT2C RICTOR BIRC3 DDX3X EBF1 PIK3CD ABL1 PRKCB CARD11 CD22 FMN2 TNFRSF11A FAS TNFAIP3 KLF4 ID3 CD70 FBXO11 IRF8 BTG1 TNFRSF14 PRDM16 CREBBP CD79B SF3B3 SGK1 SETD2 ETV1 MYD88 BCL6 TGM7 MYB KIT NGFR MTOR H1-2 PRDM1 SF3B1 KLF2 PDGFRA FOXP2
Column: pone.0212813.s008.xlsx-Table_S2_Custom_Panels-Unnamed_1
Caption: The genes included in the panels (**S2 Table**)  Lists of genes included in the different custom panels.(XLSX)  Click here for additional data file

Genes (110): CCND3 NOTCH2 POU2F2 KLHL14 CHRM5 PDGFRA SLC38A8 NSD2 KMT2D TGM7 H1-2 FAS KDR FAT2 PLEKHG5 EPHA7 BTG1 NFKBIA IKZF1 TNFRSF11A GRM5 SF3B1 PAX5 ATM ATRX PIK3CA BCL10 DDX3X CDKN2A BRAF FOXO1 NFKB2 TRAF3 GNA13 ID3 IRF8 SETD2 STAT3 CARD11 BRCA2 PIM2 PTEN LRP1B ABCA3 MYC B2M IDH2 CREBBP CDK3 H3C2 H1-4 MYD88 BCL7A PCLO TP53 MTOR TNFRSF14 DMXL1 PRKCQ SIGLEC10 BIRC3 IRF4 PIK3R1 NRAS EGFR CD58 SMARCA4 CD79B TNFRSF10A BCL6 CIITA KIT PIM1 NFKBIE TNFAIP3 CDC50A BCOR UNC5D FGFR1 EZH2 IDH1 CDC25A KMT2C EP300 SGK1 KRAS MEF2B SMARCA2 ARID3B FANCD2 SOCS1 CSMD3 RHOA TP73 STAT6 APC ARID1A PDE1C CD70 ERBB3 POU2AF1 NOTCH1 MYB ERBB2 KLHL6 BCL2 ERBB4 PIK3CD ETS1 PRDM1
Column: pone.0212813.s008.xlsx-Table_S2_Custom_Panels-Unnamed_2
Caption: The genes included in the panels (**S2 Table**)  Lists of genes included in the different custom panels.(XLSX)  Click here for additional data file

Genes (26): ARID1A NOTCH1 BCL2 ID3 STAT3 RRAGC FOXO1 FAT2 PLCG2 CREBBP ATP6AP1 TNFRSF14 CD79A MEF2B MYC PIM1 BRAF EZH2 KMT2D CARD11 PTPN1 CXCR4 B2M TCF3 PRDM1 ATP6V1B2
Column: pone.0212813.s008.xlsx-Table_S2_Custom_Panels-Unnamed_3
Caption: The genes included in the panels (**S2 Table**)  Lists of genes included in the different custom panels.(XLSX)  Click here for additional data file

Paper: PMC6388933
